Paper: PMC6432647
Source: Rummagene, which extracts columns of genes from supplementary tables. Genes are given as human symbols even where the study used another organism, and not in the table's order.

Column: v1.xml-Table_1-Gene_Symbol
Genes (6): ACTG2 NKX2-1 SCN10A GFRA1 TPM3 KIF26A

Column: v1.xml-Table_3-Gene_Symbol; v1.xml-Table_4-Gene
Genes (11): ATN1 ATG16L1 ZNF530 RFT1 NLRP9 MUC16 TPTE2 NISCH PODN PRSS3 SEMA3F
